Paper: PMC8467952
Source: Rummagene, which extracts columns of genes from supplementary tables. Genes are given as human symbols even where the study used another organism, and not in the table's order.

Column: biomedicines-09-01145.nxml--Unnamed_1
Caption: these, 17 were up-regulated, and 10 were down-regulated in the NR vs. R group (**Table 2**)  Proteins specifically deregulated in sunitinib non-responsive vs. responsive mccRCC tumorsGenesLTFTAGLNCLUORM2S100A9CFHSERPINA3HPXPLGSERPINC1KNG1SERPINA1MYH11CPITIH4IGHMCLTCERP29NDUFB11HSD17B4DNPH1CTSCHSPA12ADYNLL2PPME1ACSS1GSTA2
Genes (26): ITIH4, NDUFB11, ACSS1, SERPINA3, HPX, DNPH1, HSD17B4, MYH11, CP, HSPA12A, LTF, DYNLL2, ERP29, SERPINA1, KNG1, S100A9, CFH, ORM2, CTSC, SERPINC1, TAGLN, PPME1, PLG, CLTC, GSTA2, CLU
